Paper: PMC10205494
Gene lists read by software from the paper's tables and supplementary files (Rummagene). Names were converted to human gene symbols, whatever the organism studied; row order is not kept.

Column: main.nxml--Cell_line
Caption: 17 UC-MSC lines carry genetic mutations, these mutations are mostly recessive with normal phenotypes (**Table 1**)  Genome sequencing of 20 cell linesUC-1ADSLMYO15AUC-2POLGCCDC88CUC-3UC-4USH2AUC-5PAHG6PDITGA3UC-6TTRSLC34A2TPM3UC-8DTNAUC-9AMPD1UC-12UC-16ANO5UC-18PSEN2UC-20SLC22A5MVKGJB2UC-21FANCD2UC-22ITGA7UC-23UC-25LMF1UC-27UC-28EIF2B5TRMT1UC-29COG4OFD1GIGYF2UC-30
Genes (26): ADSL AMPD1 ANO5 CCDC88C COG4 DTNA EIF2B5 FANCD2 G6PD GIGYF2 GJB2 ITGA3 ITGA7 LMF1 MVK MYO15A OFD1 PAH POLG PSEN2 SLC22A5 SLC34A2 TPM3 TRMT1 TTR USH2A
